Source: Rummagene, which extracts columns of genes from supplementary tables. Genes are given as human symbols even where the study used another organism, and not in the table's order.

Genes (7): PTPRC NCAM1 CD19 CD14 CD8A CD4 CD27
Column: mmc2.pdf-0-Antigen

Paper: PMC12159211
